Source: Rummagene, which extracts columns of genes from supplementary tables. Genes are given as human symbols even where the study used another organism, and not in the table's order.

Genes (21): ABL1 HOXB6 HOXA3 HOXA10 HOXA1 UPF1 HOXA5 HOXA11 NUP98 PRDM16 ASL HOXA4 NSD1 FLT3 HOXA7 NKX2-3 HOXA9 GAPDH MECOM VENTX HOXA6
Column: diagnostics-12-03001.nxml--Cloning_Primers

Paper: PMC9777445
